Paper: PMC7668599
Gene lists read by software from the paper's tables and supplementary files (Rummagene). Names were converted to human gene symbols, whatever the organism studied; row order is not kept.

Column: pone.0242200.s010.xlsx-topRuns-Genes
Caption: genes entirely or in part localised within the detected hapFLK regions and ROH islands (**S6 Table**)  Genomic regions and genes affected by putative selection identified using HapFLK and ROH analyses, and overlapping regions identified by FST calculations in Yaroslavl and Kholmogor cattle breeds.Note: BTA, Bos taurus autosome; Start_SNP and End_SNP, the names of the start and end SNPs on Bovine HD BeadChip (Illumina Inc., USA) flanking the genomic regions under putative selection; breed: YRSL, Yaroslavl; KHLM, Kholmogor; HOL, Holsteins; methods: FST, top 0.1% SNPs by FST value during pair-wise breed comparison; hapFLK, regions identified by hapFLK analysis; ROH_50% and ROH_70%, ROH segments distributed in more than 50% and more than 70% of animals, respectively, within each of the studied breed (the ROH segments identified in more than 70% animals are shown in bold); nSNP, number of SNPs localised within the identified genomic region; Start position and End position, start and end positions of the genomic region affected by putative selection (Mbp) according to Bos_taurus_UMD_3.1.1 genome assembly (https://www.ncbi.nlm.nih.gov/assembly/GCF_000003055.6); length, the length of the identified genomic regions under putative selection (Mbp); No. of genes, number of genes localised within identified genomic regions; genes, the list of genes localised within identified genomic regions (genes localised within ROH segments identified in more than 70% of animals are shown in bold).(XLSX)  Click here for additional data file
Genes (61): SLAMF7, GSK3B, WDR19, PTPN4, IMPG2, IK, H3-5, KCNS3, VPS13D, BTBD3, GBP7, SNRPN, PRAME, UBE3A, PSMD4, PTTG1, KRT8, LRRC24, CA10, WNT8A, ITPR1, KHDRBS2, CASZ1, GSX2, TRIB2, MCCC1, TMCC3, TNFSF4, TICAM1, SELENOI, PURA, PIWIL4, PAX5, HTR3E, INHBB, SOBP, NDUFV2, SGK3, UQCRFS1, RAB12, CD96, ETFA, CHUK, IKZF2, XKR4, ASTN2, TNFRSF8, NKX2-3, PREX2, CLVS1, HPSE2, RRM1, DNAJB5, FMO1, NALCN, SYNCRIP, PLXNC1, IL1A, ATP13A5, SIL1, CDT1

Column: pone.0242200.s010.xlsx-topRuns-Unnamed_11
Genes (58): APRT, ASPH, SPAG16, EPB41L5, PDSS2, PEX14, ZCCHC7, NME5, VSTM2B, FMO4, CNNM1, PIP5K1A, GPR156, TNFRSF1B, PRKDC, CEP78, GEN1, WDR55, NR4A3, IGIP, LPIN1, MATR3, HTR3C, CUL5, DFFB, FUT4, ZBED2, SLC25A28, KRT78, NT5E, CD48, TMEM68, VCP, ADGRF3, VDAC1, NDUFA12, SNURF, KLB, TLR4, CEP83, LRRC14, FEM1A, NDUFV2, DDC, ZNF280B, MIIP, MAD2L1, ISL2, PLAAT1, IL2, SUMF1, PDGFRA, TRIM32, STIM1, CWF19L1, PPP1R42, SENP7, GBP6

Column: pone.0242200.s010.xlsx-topRuns-Unnamed_12
Genes (44): GRHPR, MFN2, TLR4, FGD6, TNFRSF8, STX17, ADAD1, ACAT1, RECQL4, NTSR2, FANCG, TCF7, ENTPD7, PAIP2, KRT79, RHOG, TMEM185A, GALNS, COPS5, SETMAR, RPL9, SMC6, ANKRD12, BRD8, MCM4, KIT, VPS72, DFFA, BEND3, ABCC5, BLOC1S2, LRRC47, SLAMF1, NDN, RPS14, TRMT10C, PRRC2C, TGS1, GBP5, PSAT1, PFDN1, LILRB1, HARS1, VAC14

Column: pone.0242200.s010.xlsx-topRuns-Unnamed_13
Genes (34): PAG1, CSPP1, VSNL1, TRAPPC2L, PARL, PEDS1-UBE2V1, LIAS, ERP44, MAGEL2, RALB, HADHA, MYOC, KRT4, TMOD4, SLC23A1, ZBTB5, CCDC27, GREB1, DPP9, DND1, PKD2L1, CD84, NPAT, CORT, CWF19L2, PGAP2, LYN, PCNP, SLC33A2, VEZT, PNN, COX15, PLOD1, HBEGF

Column: pone.0242200.s010.xlsx-topRuns-Unnamed_14
Genes (25): MAP6D1, TIPE1, DTD1, SLC4A9, RPS20, ARFGEF1, UGDH, GFRA3, POLR1E, INVS, VAMP4, CUTC, RAB10, CBFA2T3, PIGO, CENPN, KIAA2013, SLAMF6, ROCK2, ATM, GPT, GUCY1A2, PPP2CA, CLXN, TMOD4

Column: pone.0242200.s010.xlsx-topRuns-Unnamed_15
Genes (28): PPP1R16A, SEMA6B, TEX10, KRT2, SPATA24, KIF3C, UBE2K, ART1, POGLUT3, MOS, SCD, VANGL2, PGD, SNAI2, CDKL3, NPPB, METTL13, YEATS2, FBXO10, PAG1, ACSF3, ZMAT2, STOML2, ABCC2, KIF20A, RPL24, SCNM1, SLC66A3

Column: pone.0242200.s010.xlsx-topRuns-Unnamed_16
Genes (25): PLIN5, NPPA, PCDHA2, NHLH1, PLAG1, DNAJC18, KCNF1, UBE2B, ART5, DNMBP, FOXH1, ATOSB, RPS6, LYSMD1, ASXL2, CDC23, PDS5A, KRT73, TOMM5, UBE4B, CDH15, CNTNAP3, WNT8B, CEP97, EXPH5

Column: pone.0242200.s010.xlsx-topRuns-Unnamed_17
Genes (18): DDX10, PCDHA4, TIPE2, ECSCR, UNC13B, N4BP2, CLCN6, XTBD1, ZFTRAF1, KLHL24, KRT72, RBP7, NCSTN, SEC31B, CHCHD7, PDIA6, FAM53C, LRG1

Column: pone.0242200.s010.xlsx-topRuns-Unnamed_18
Genes (19): JADE2, PCDHA6, NDUFB8, NMNAT1, RHOH, CDC25C, TONSL, MTHFR, SEMA6C, RUSC2, FRMPD1, MCF2L2, ATP6V1C2, ANKRD11, KRT74, PLIN4, SDR16C5, STING1, COPA

Column: pone.0242200.s010.xlsx-topRuns-Unnamed_19
Genes (17): CTNNBIP1, AGTRAP, REEP2, SAR1B, GABPB1, B3GNT5, NOL10, PEX19, TESK1, SLC39A4, HIF1AN, RNF121, SPG7, KRT71, UBE2D2, PCDHA3, TRMT10B

Column: pone.0242200.s010.xlsx-topRuns-Unnamed_20
Genes (19): EXOSC3, CPSF1, RPL13, PENK, CXXC5, DCAF8, PCDHA9, UBXN6, KRT5, LAMP3, EGR1, CD72, CLSTN1, ODC1, MAD2L2, MLLT11, SEC24A, IL18BP, SEMA4G

Column: pone.0242200.s010.xlsx-topRuns-Unnamed_21
Genes (16): SIT1, DCAF10, ADCK5, FBXO6, KRT6A, PCDHA10, CHAF1A, PIK3CD, ETF1, DDX46, CDC42SE1, NUMA1, CPNE7, PEA15, LZTS2, HPCAL1

Column: pone.0242200.s010.xlsx-topRuns-Unnamed_22
Genes (15): CAMLG, SLC25A51, HSPA9, FBXO44, PDZD7, PCDHA11, CCDC107, DPEP1, LRTOMT, BNIPL, RRM2, TMEM201, CASQ1, SH3GL1, SLC52A1

Column: pone.0242200.s010.xlsx-topRuns-Unnamed_23
Genes (12): FBXO2, STAP2, SHB, SFXN3, FBXL6, CA9, CHMP1A, SLC25A33, ATP1A4, TXNDC15, PRUNE1, KLF11

Column: pone.0242200.s010.xlsx-topRuns-Unnamed_24
Genes (9): CDK10, ANXA9, SCRT1, KAZALD1, ATP1A2, TLN1, DISP3, GRHL1, MPND

Column: pone.0242200.s010.xlsx-topRuns-Unnamed_25
Genes (11): FSD1, DGAT1, UBIAD1, CERS2, KRT75, TAF1B, TPM2, SPATA2L, TLX1, LRRTM2, IGSF8

Column: pone.0242200.s010.xlsx-topRuns-Unnamed_26
Genes (10): LBX1, CTNNA1, GBA2, MTOR, ZNF276, SETDB1, YWHAQ, TMIGD2, KRT82, HSF1

Column: pone.0242200.s010.xlsx-topRuns-Unnamed_27
Genes (10): ADAM17, ARNT, FANCA, BOP1, SIL1, SHD, ANGPTL7, KRT84, KCNJ10, BTRC

Column: pone.0242200.s010.xlsx-topRuns-Unnamed_28
Genes (7): YJU2, EXOSC10, TCF25, KRT85, POLL, CTSK, SCX

Column: pone.0242200.s010.xlsx-topRuns-Unnamed_29
Genes (7): SPIRE2, DPCD, KRT83, EBI3, CTSS, SRM, MROH1

Column: pone.0242200.s010.xlsx-topRuns-Unnamed_30
Genes (7): MASP2, ANKRD24, HORMAD1, MC1R, KRT86, MAF1, FBXW4

Column: pone.0242200.s010.xlsx-topRuns-Unnamed_31
Genes (7): GOLPH3L, FGF8, TARDBP, SHARPIN, SIRT6, KRT81, TUBB3

Column: pone.0242200.s010.xlsx-topRuns-Unnamed_32
Genes (5): CREB3L3, ENSA, NPM3, CYC1, KRT7

Column: pone.0242200.s010.xlsx-topRuns-Unnamed_33
Genes (5): KRT80, GPAA1, DEF8, OGA, MCL1

Column: pone.0242200.s010.xlsx-topRuns-Unnamed_34
Genes (5): EXOSC4, ATG101, KCNIP2, ADAMTSL4, ZBTB7A

Column: pone.0242200.s010.xlsx-topRuns-Unnamed_35
Genes (5): DBNDD1, OPLAH, HPS6, ECM1, NR4A1

Column: pone.0242200.s010.xlsx-topRuns-Unnamed_36
Genes (5): GRINA, TARS2, TAMALIN, LDB1, DRC4

Column: pone.0242200.s010.xlsx-topRuns-Unnamed_37
Genes (5): PPRC1, RPRD2, ACVR1B, PARP10, SHCBP1

Column: pone.0242200.s006.xlsx-All-Genes
Caption: above-mentioned pairs of breeds, respectively, and thus considered them to be under selection pressure (**S2 Table**)  Top 0.1% SNPs by FST values during pair-wise comparison of breeds.Note: BTA, Bos taurus autosome; breed: YRSL, Yaroslavl; KHLM, Kholmogor; HOL, Holsteins; compared pairs of breeds indicated by different colour filling: KHLM/HOL, blue filling; YRSL/HOL, green filling; KHLM/YRSL, pink filling; SNP, SNPs selected in top 0.1% for each pair of breeds; POS, position of SNPs according to Bos_taurus_UMD_3.1.1 genome assembly (https://www.ncbi.nlm.nih.gov/assembly/GCF_000003055.6); NMISS, number of missing SNPs; FST, FST value calculated for each SNP during pair-wise breed comparison; genes, genes within which or close (within window from 0.2 Mbp up-stream to 0.2 Mbp down-stream of the causal SNP) to which is localised the causal SNP; the candidate genes within which the causal SNPs are localised are indicted in bold.(XLSX)  Click here for additional data file
Genes (341): CYP2J2, GPAM, TAFA5, ZNF385D, ELMO1, NCKAP5, HMCN1, MYO5A, SEPTIN7, PAX2, CAMK2D, CAB39, HS3ST3A1, SLC2A12, ADCY9, TPCN1, RORA, IL1R1, CDC42BPA, EXOC4, LIPC, TMEM174, COL25A1, SQOR, COMMD10, HAO2, PIK3R6, DGKB, GRID1, ZNF576, SNTG1, PRKCQ, DPT, MAML3, GAP43, AADACL4, TTC1, PRKD1, OSMR, CACHD1, ANAPC5, ASCC3, DIAPH1, SPAG17, SPA17, CCDC50, ARHGAP35, DTNBP1, RAB12, RAD51B, MR1, KCNB2, ASIC2, SLC36A1, PRR5, CPOX, FOXN3, KIRREL3, CCDC85A, LY86, TNFAIP3, PLXNC1, DNAH5, BTRC, SOX6, KLF6, IL10, SOD3, GPATCH4, UQCRFS1, PTPN14, KAT2B, PTGS2, STAU2, ICE1, GRM4, KLHL14, WRN, CHUK, PSIP1, SEMA6B, PPFIA4, PHF21A, LSG1, RASL11B, SLF2, TMEM132B, SHROOM3, PRIM2, DGKH, WDR88, UBAC2, NUDT7, LGR5, PPP2R2A, HS2ST1, SLC25A28, LRATD1, ATRNL1, TPRG1, DSEL, PTTG1, CCDC117, PLCXD3, GALNT17, WDFY4, EHD4, FMN1, SRR, SATB1, GPC5, HCRTR2, UNC5C, CFTR, DROSHA, ZRANB3, SIM1, FER, MEIS2, SLC45A4, TANC2, SCO1, FSTL5, MYO1C, TLR4, PMFBP1, BMPER, TLE4, GRAMD1B, PFN2, CDH18, ISM1, MCM6, CTNNA3, IKZF2, FAT4, GALNT18, RANBP6, TTC29, NEDD9, PCSK1, LPP, SLC17A6, KDR, C1D, CAPN7, GAS7, SCD, SPEF2, KRTAP27-1, DLD, EHF, ASTN2, KLB, ADGRF1, ZNF32, CCDC85C, ACBD6, TRUB1, PCCA, RBPJ, NETO1, STK4, CLVS1, LPIN1, MTERF1, DUSP6, HMGXB4, BRD3, SCD5, MBNL2, SFRP2, PIWIL4, DOK6, QTRT2, SLC10A7, SIPA1L1, PTPN13, TMEM45B, DLG2, LRRC55, EPS15, IER2, TENM4, SPTBN1, GRIK5, ANKRD50, NAV2, SRRM4, SMYD3, SLC8A1, AIMP1, VIT, NALCN, CTNND2, HECTD4, ATE1, CDC42BPB, ERBB4, RAD23B, ABCA13, CA3, MCTP2, HSD17B2, THAP5, MYL10, POU2AF1, MSI2, GSX2, RGS18, CACNA1A, BTG3, PARP8, DPH2, GABPA, UTRN, SDK1, ATXN10, AP1M1, IPO11, TNNT2, DENND5B, ANKFN1, SMG6, NT5C1B, TNNI1, CHSY3, ACOT2, ZBTB40, NRCAM, RBFOX1, FBXW7, MCTP1, FBXO42, SYT1, MYCN, EDN1, SPECC1L, UBE2G1, TMC1, DDX42, DCTD, ATP11A, ADGRL2, PIP5K1C, CD28, ZNF503, PKLR, NNT, NOL10, ATP8B4, CXCR4, GCNT4, WDR27, NOL4, GABRG3, ZMIZ1, MSRB3, TLN2, RSU1, EMX2, RPL7A, TLR6, S1PR1, ZBED4, ABHD2, ATP2A2, RUNDC3B, NCOA1, AFG2A, CCDC73, FYRD1, PKNOX2, MITF, ZDHHC13, KLHL32, ADTRP, PNLIPRP3, CACNG5, NKX2-3, FHIP2A, FEZ1, SLC30A7, RPS3A, CHRM3, ENDOD1, MMP16, NOP10, CDKAL1, INPP4B, PCDH18, PKHD1, ADAT2, CUL5, BBS9, FHIT, TXNIP, BTBD3, MAP1LC3C, LRCOL1, MNAT1, GTSF1, SYT17, TXLNB, RCSD1, MACROD2, FGF12, KCNMA1, DDAH1, SATB2, GFRA1, LYRM4, MMP2, YEATS2, COL4A3, IRF8, H3-5, PITX2, PAPPA2, ESRRG, USP32, NDST4, ZNF521, TRIM40, TMEM169, LUZP2, TFAP2D, IFNLR1, PRPS1, FBXO4, COPS8, CDK13, EHMT1, CNTN6, VAMP7, CACNA1E, RPS6KC1, ALMS1, NRG3, OR4X1, SEC23IP

Column: pone.0242200.s006.xlsx-All-Unnamed_7
Genes (220): DDX1, DNAJB9, MYOG, RICTOR, L3MBTL2, PRKCA, ADGRF5, DTX1, AOAH, SNAPC3, LRBA, COX10, SETD3, ODC1, IRX6, LAD1, RDH14, DARS1, IL19, TMEM156, PEX3, MGST2, BCL10, TMEM131L, SGK1, MFF, SMG6, ARL8A, EMB, KLF4, HERPUD2, PLA2G4A, TNNT2, PDGFRA, CCDC172, SLF2, NUDT6, CUBN, ADAMTS19, DHRS3, CYB561, TFAM, ITPRIPL2, MYH8, COL26A1, KDM4D, SMIM13, TMEM171, CDH6, SLC12A6, COL6A3, EGR4, SDR42E1, FAABTP, FUT4, ANKRD31, SEMA4G, RPS6, CREB3L1, PITPNA, ANO5, DDC, TMEM181, DENND3, ABCB1, TOM1, WDR5, PNPLA8, APLNR, TTC39A, KIF2A, PAIP1, CENPF, ATP5PF, TNFAIP2, PLA2G4E, TRUB1, WWC2, ZNF33B, SCFD2, EI24, BTG4, P2RX2, CTLA4, KLF7, ENPEP, SRL, ITM2C, SLC2A5, SEPTIN11, ZZEF1, LCT, HMGA1, DNAAF10, ITGA5, CCDC149, RPL9, LRG1, IER5, TRIM32, NSMCE4A, PRKDC, ASZ1, XRCC1, ALDH1A1, CDC42, PNLIP, P2RX7, RNF34, CKB, TMEM44, WNT8B, HDAC3, POU4F2, MTCL1, RPL6, CA1, VAT1L, ALG12, FAM32A, HIVEP1, ASTN1, ADAMTS16, POC1B, RAP2A, EXO1, FLRT3, CWF19L1, MRGPRX2, TBXA2R, LYPD1, APIP, LAMB1, ATRNL1, USP40, HSCB, SELENOF, UBE2U, XCL2, SINHCAF, SH3BP5, XRCC5, CITED2, NFRKB, GPR18, PWWP2A, C6, SLC1A5, FARS2, PFKFB3, GGACT, PHF10, ENTPD7, TBC1D21, RAB3GAP1, SPA17, KCNS1, POLR3GL, BNIP3L, IL22RA1, SELENOO, ESAM, CREG1, CFTR, IL36R, KRTAP26-1, TASP1, ARRDC1, ARHGEF19, ANK2, CXADR, TRMT5, PLAUR, AUTS2, APPBP2, JARID2, AMIGO2, CBLN2, NAXE, ASPH, ACOT4, EXTL2, IPO13, LRRC18, PDZD2, SGO1, CEP83, EML6, VAV1, SEC31A, SPAG16, BLOC1S6, SPRY1, POLL, HPS6, ACAT1, DRD3, SLC36A1, SCN3B, HCN3, CCDC102B, PRRG4, MCF2L, CCKAR, NPAS2, TMEM220, SLC25A28, MYH10, MFGE8, WARS2, STRN, PHF21B, LHX4, UBE2W, APBB2, LIFR, HOOK1, STX10, TMEM170B, BCR

Column: pone.0242200.s006.xlsx-All-Unnamed_8
Genes (155): CEP350, RNF11, TTC24, RELL2, RAB21, CWC15, AP2S1, WFDC5, FCHO2, UCHL1, SH2D3A, EPHA2, ADORA1, CCDC182, ELOVL2, PDHX, IL20, TRDMT1, MEP1A, TACC2, QSOX1, XCL1, CAMKK2, MYH4, FAT2, LGI2, EGFLAM, HAPLN3, TBC1D8, PTPN5, COX15, CRELD2, ANAPC7, SLC30A4, FUCA2, DEPDC7, ST3GAL3, CIB3, KIT, GPR183, ACE, DNAL1, NUDT3, VCAM1, MCM4, MAP3K19, GPR55, JAM2, NACC1, TLR2, HPCAL1, ADPRM, NUP50, TMTC4, DYNLT1, IL33R, DPH1, FGGY, NUDT6, KRTAP24-1, CACNG4, MYOM3, WDR64, PLA2G4D, ZMYND19, PNLIPRP2, VPS13D, UBXN4, NBAS, RSPH14, ZNF428, ELOC, LAD1, CELA3B, EXOC3L4, THAP9, MYO5C, TBX15, UBE2U, GPR141, NDUFV2, DPCD, CDH6, ZNF202, FBRSL1, CD247, DGKZ, BLOC1S2, GALNT4, SCAMP3, MYH3, CCDC42, FGF2, CHEK2, MARCHF4, ZNF37A, ZNF239, F7, PNMA2, ANKRD34A, DIMT1, NRGN, ARL10, RTN4, CDYL, WNT2, UGT1A6, CA13, SLC10A7, CAPRIN2, NAA25, SACK1B, PLIN5, SLC38A6, FBXO41, LPCAT2, FEZ1, INPP5K, PLAUR, PTK2, NME8, COQ7, TUBGCP6, FABP6, KLHL5, NPAT, ZNF385A, KLHL24, LDB1, MPHOSPH6, GIPC3, CCNK, TBC1D19, SH3GLB1, TM4SF20, SYDE2, CYB5D2, CCNI, CDKN2AIP, TFAP4, ENTPD7, VSTM4, SEMA4G, CNOT12, SMYD2, LIAS, STT3A, SNAPC3, CEP89, PANX3, PRDM9, SDR39U1, SEC31B, ATP13A3, DYNLT2

Column: pone.0242200.s006.xlsx-All-Unnamed_9
Genes (110): LIX1L, ST7, SPACA3, RNPEP, LZTS2, TTC28, CHML, PTGR2, IQGAP3, PHACTR2, CHADL, AMOTL1, FCHSD1, C1QTNF2, MYH1, MRPL39, ERP29, AGT, KDM2B, PLIN4, TNFRSF21, FBXW4, PLA2G4F, WDR19, EI24, PKD2L1, SAAL1, GBA1, CACNG1, CYP46A1, DPH7, EIF5, SSRP1, IL18R1, FAM170B, ADPRM, ARPC3, RASAL1, PIRT, SGSM2, CA4, CLDN8, PIGR, MCF2L2, ZNF596, ZBTB20, CUEDC1, GLIS2, CHEK1, RNF175, TMEM70, MDK, SHOX, ATP2B1, TMC7, RAB36, TRMT1, POU2F1, SPARC, IGSF22, SPATA3, CUTC, NDUFB8, FAAP24, UGT1A1, TRIP10, GNB5, SIAE, MLC1, HDAC10, IRGQ, NOP16, TBC1D15, ZNF428, STRN4, SYCP2L, SMYD4, VIM, POLE, KHNYN, UGDH, MFSD6L, MYBPH, F10, DPYSL2, SLC43A2, ATM, LIN54, HSPG2, CCNT2, SRSF10, PPRC1, VSIG2, TRIM15, AGFG1, VCAM1, ANKRD12, PEDS1-UBE2V1, RAB8A, RLBP1, GPR84, COX15, SYTL3, RPP40, HMG20B, FBXO41, QSOX1, GPR183, ANKFY1, TCP11L1

Column: pone.0242200.s006.xlsx-All-Unnamed_10
Genes (85): GCM2, R3HDM1, MARK3, FH, PI3, FCMR, ZNHIT3, HHIPL1, MYBBP1A, PROZ, CLDN17, MRPL43, CHRM4, PAM16, FANCI, PPARA, E2F5, TRIP10, PGAM5, TRIM10, EZR, MRPL41, ELF3, PIRT, PIK3R5, SHISA6, ST8SIA6, CHI3L1, POGLUT3, AFG2B, HIGD2A, KCNH6, HIF1AN, CCL28, SCARF1, ABCC2, KDM4A, TPM4, SCD, PCDH1, OVCA2, RHBG, IRGQ, RBM8A, CFAP73, COPZ1, CBLN3, CSTF3, CADM4, P2RX4, LZTS2, MAPK12, VPREB1, VPS39, FKRP, IL18RAP, PPP1R3G, NOLC1, TSR1, ZNF410, ZC3H7B, CUTC, MTX1, ACRV1, MRPS23, ATOX1, RHPN2, MOV10L1, ESAM, UBE2K, MSANTD2, B3GNT5, TMEM86A, CCT7, STT3A, TMC5, LYL1, COG2, P2RX3, HELZ, FGF8, MYH2, LY96, TRAFD1, PNRC2

Column: pone.0242200.s006.xlsx-All-Unnamed_11
Genes (64): UBXN6, MAPK11, NRGN, ROBO3, GGT6, GATM, ANKLE2, TRIM31, GDE1, PDS5A, NSMF, PEX11B, DELE1, HSPA12A, PCID2, COQ6, ELOVL3, HMGCS1, TMEM87A, TOB2, PRODH, CADM4, COPS4, HMG20B, BTG2, SPTY2D1, RILP, SMYD5, DRC10, NFIX, NYNRIN, MRPL43, WNT8B, GPR37L1, THBS3, G3BP1, NPM3, SLC6A2, ABCC2, LAYN, XBP1, GPATCH1, TMEM116, SAE1, SLPI, VASN, PTPRF, AMBRA1, SRRM5, SFXN3, PAX2, CNR2, SLC9A4, CLTB, IFT81, PANX2, EML1, PRG3, METTL16, DNMBP, CCT3, IL24, VEZF1, DCAF7

Column: pone.0242200.s006.xlsx-All-Unnamed_12
Genes (50): RAB11FIP5, ROBO4, VSIG2, CPN1, NFATC4, TMEM79, ENTPD5, SRRM5, NFE2, PITX3, SPNS2, TRABD, PTPN7, FAF2, C1orf116, PLXNB2, CORO7, CHAF1A, TACO1, CUL4A, N4BP2, SIK2, MAPK1, ENO4, FMOD, ZC3H4, SEC31B, PHF5A, CCP110, PCDH12, FUCA1, CAPNS2, PXMP2, ENTPD8, OGA, DOHH, SFXN3, PRG3, NFIX, GANC, SMG9, LRP3, SERPINF2, MNT, DDX54, NTN1, DNMBP, KAZALD1, UEVLD, SLPI

Column: pone.0242200.s006.xlsx-All-Unnamed_13
Genes (45): NOXA1, CCDC15, MAP3K3, ANKRD35, HMGCL, CES1, ZNRF3, SH3GL1, POLG, NPAS1, SMG5, LYPD5, PPM1F, RITA1, KCNIP2, NDUFB8, YOD1, GBF1, RIPK3, ZFP57, MSANTD2, SLC7A10, SMG9, RAD23A, LAMP1, ALDH6A1, PDZD7, SLC43A3, CUEDC2, GOLGA3, RHOH, MUC1, MATN4, DNAJA3, RNF14, TEKT1, ACO2, PRPF8, HNRNPA1, NFIC, PATE1, RNF44, ROBO3, KAZALD1, PSD

Column: pone.0242200.s006.xlsx-All-Unnamed_14
Genes (37): LIN52, TRIM46, NCLN, CDHR2, HEPACAM, GNPDA1, GALE, CBX5, NELFB, ADCY4, CALR, RPA1, TOP3B, TMEM160, MPND, NMRAL1, PIAS3, PATE2, IRGC, PDZD7, CUEDC2, POLR1H, BGLAP, HIF1AN, RPH3A, PFKFB2, LYPD5, STRADA, MT4, NFKB2, POLR3H, TLX1, SFXN5, ROBO4, RBPJL, CEBPA, GRTP1

Column: pone.0242200.s006.xlsx-All-Unnamed_15
Genes (26): KCNN4, MT1E, PMF1, PSD, PPP1R11, RBPJL, STAP2, PATE3, NUDT17, HEPACAM, LBX1, LIMD2, FARSA, DPM3, TLX1, HPS6, HMOX2, SLC37A2, LYPLA2, DGCR6L, IRGC, SMUG1, C4BPB, SLC8B1, LTB4R2, GPRIN1

Column: pone.0242200.s006.xlsx-All-Unnamed_16
Genes (23): NUDT17, SDC4, LDB1, BGLAP, MSANTD2, CCDC47, KCNN4, SYCE2, RNF39, FSD1, LBX1, ZNF283, KRTCAP2, MT1A, SNCB, TMEM218, CUEDC2, HYLS1, C4BPA, ADPRHL1, CIDEB, OAS2, WDR81

Column: pone.0242200.s006.xlsx-All-Unnamed_17
Genes (18): POLR3C, TLCD2, SLC9D1, EFNA1, GCDH, SLC25A44, ELOA, RABGGTA, ZNF283, EIF4E1B, TMIGD2, MT3, PUS3, SYS1, GABBR1, SMARCD2, ZNF404, PPRC1

Column: pone.0242200.s006.xlsx-All-Unnamed_18
Genes (18): EFNA3, RNF115, DDX25, FBXL15, SEMA4A, MT2A, RPL11, PSMC5, KLF1, ZNF226, NOLC1, SHD, ZNF404, TFDP1, TP53TG5, SERPINF1, MOG, TGM1

Column: pone.0242200.s006.xlsx-All-Unnamed_19
Genes (12): SLC68A1, YJU2, EFNA4, ZNF226, PDZK1, TINF2, ZNF227, FTSJ3, ATP4B, KLF1, ELOVL3, DBNDD2

Column: pone.0242200.s006.xlsx-All-Unnamed_20
Genes (12): ADAM15, GRK1, EBI3, RTN4RL1, MAST1, ZNF227, ACTR1A, PITX3, GH1, PIGT, GMPR2, ZNF45

Column: pone.0242200.s006.xlsx-All-Unnamed_21
Genes (9): SUFU, CD79B, GJA8, DCST1, ZNF233, HIC1, ZNF45, MAST1, ANKRD24

Column: pone.0242200.s006.xlsx-All-Unnamed_22
Genes (5): DCST2, NFKB2, RNASEH2A, SCN4A, ANKRD24

Column: pone.0242200.s006.xlsx-All-Unnamed_23
Genes (5): ANKRD24, GBF1, PRR29, PRDX2, ZBTB7B

Column: pone.0242200.s011.xlsx-Лист1-Genes1
Caption: 7, BTA 15, BTA 16, BTA 17, and BTA 18 and adaptation (BTA 18; **S7 Table**)  Selected genes under putative selection in Kholmogor and Yaroslavl cattle breeds.Note: 1Genes: GSK3B—glycogen synthase kinase 3 beta; Grb10—growth factor receptor-bound protein 10; PLXNC1—plexin C1; TMCC3—transmembrane and coiled-coil domain family 3; FGD6—FYVE, RhoGEF, and pH domain containing 6; MAD2L1—mitotic arrest deficient 2 like 1; WDR19—WD repeat domain 19; KLB—klotho beta; RPL9—ribosomal protein L9; LIAS—lipoic acid synthase; UGDH—UDP-glucose 6-dehydrogenase; UBE2K—ubiquitin-conjugating enzyme E2 K; PDS5A—PDS5 cohesin-associated factor A; PDGFRA—platelet-derived growth factor receptor, alpha polypeptide; KIT—V-kit Hardy–Zuckerman 4 feline sarcoma viral oncogene homolog; TICAM1—toll like receptor adaptor molecule 1; PLIN5—perilipin 5; PLIN4—perilipin 4; SIRT6—sirtuin 6; CREB3L3—cAMP-responsive element-binding protein 3 like 3; NME5—NME/NM23 family member 5; EGR1—early growth response 1; HSPA9—heat shock protein family A (Hsp70) member 9; NT5E—ecto-5′-nucleotidase; LRRC24—leucine-rich repeat-containing protein 24; LRRC14—leucine-rich repeat-containing protein 14; RECQL4—RecQ like helicase 4; MFSD3—major facilitator superfamily domain containing 3; GPT—glutamic-pyruvic transaminase; PPP1R16A—protein phosphatase 1 regulatory subunit 16A; FOXH1—forkhead box H1; CYHR1—cysteine and histidine rich 1; SLC39A4—solute carrier family 39 member 4; CPSF1—cleavage and polyadenylation specific factor 1; ADCK5—aarF domain-containing kinase 5; FBXL6—F-Box and leucine rich repeat protein 6; SCRT1—Scratch family transcriptional repressor 1; DGAT1—diacylglycerol acyltransferase 1; HSF1—Heat shock factor 1; BOP1—BOP1 ribosomal biogenesis factor; HEATR7A—maestro heat like repeat family member 1; GPAA1—glycosylphosphatidylinositol anchor attachment 1; EXOSC4—exosome component 4; OPLAH—5-oxoprolinase, ATP-hydrolysing; GRINA—glutamate ionotropic receptor NMDA type subunit-associated protein 1; PARP10—poly(ADP-ribose) polymerase family member 10; XKR4—XK, Kell blood group complex subunit-related family, member 4; TMEM68—transmembrane protein 8B; TGS1—trimethylguanosine synthase 1; LYN—LYN proto-oncogene, Src family tyrosine kinase; RPS20—ribosomal protein S20; MOS—MOS proto-oncogene, serine/threonine kinase; PLAG1—pleomorphic adenoma gene 1; CHCHD7—coiled-coil-helix-coiled-coil-helix domain containing 7; PIWIL4—piwi like RNA-mediated gene silencing 4; GUCY1A2—guanylate cyclase 1 soluble subunit alpha 2; ACAT1—acetyl-CoA acetyltransferase 1; KDELC2—KDEL (Lys-Asp-Glu-Leu) containing 2; EXPH5—exophilin 5; DDX10—DEAD-box helicase 10; NPPB—natriuretic peptide B; NPPA—natriuretic peptide A; CLCN6—chloride voltage-gated channel 6; MTHFR—methylenetetrahydrofolate reductase; AGTRAP—angiotensin II receptor associated protein; FBXO2—F-box protein 2; TNFRSF1B—tumour necrosis factor receptor superfamily, member 1B; MFN2—mitofusin 2; PLOD1—procollagen-lysine, 2-oxoglutarate 5-dioxygenase 1; mTOR—mammal [...]
Genes (42): UBE2K, POGLUT3, ANGPTL7, ADAD1, MAD2L1, TUBB3, KIT, CBFA2T3, PLOD1, DRC4, MC1R, TICAM1, MFN2, UGDH, PDGFRA, ACAT1, GSK3B, TNFRSF1B, NT5E, DDX10, SIRT6, GALNS, UBE3A, KLB, HSPA9, CREB3L3, EXOSC10, PLXNC1, UQCRFS1, GUCY1A2, PIWIL4, EXPH5, MASP2, DPEP1, NME5, CDH15, FGD6, IL2, EGR1, NDUFV2, TMCC3, MTHFR
